Paper: PMC10208004
Source: Rummagene, which extracts columns of genes from supplementary tables. Genes are given as human symbols even where the study used another organism, and not in the table's order.

Column: OncolRes-29-25323.nxml--Target_gene
Caption: that there is a complex network of non-coding RNAs (Table 1) and protein-protein interactions (**Table 2**)  All of the proteins that affect Cisplatin response using the regulation of PI3K/AKT pathwayBC200SurvivinKlothoXPCKLF5PAX6GPX1USP17HSPA12BHPIPHOXB4Rab25CCL5PER2ACLYCD133Neogenin-1PAK4HtrA1MNAT1XPDALC1RACK1PRRX1GhrelinSPP1Par-4mTORCDKL5SDC1HMGN5Derlin-1TDRG1
Genes (8): PIK3CA, PTEN, VEGFA, LRIG1, EGFR, EMP1, AKT3, BRWD1

Column: OncolRes-29-25323.nxml--Gene
Genes (21): ERCC2, PAWR, PAX6, HOXB4, PROM1, PER2, MNAT1, ACLY, SDC1, USP17L2, SPP1, PRRX1, PAK4, RACK1, CCL5, GPX1, KLF5, CDKL5, HMGN5, HSPA12B, XPC
